Paper: PMC7079160 (part 3 of 3)
Source: Rummagene, which extracts columns of genes from supplementary tables. Genes are given as human symbols even where the study used another organism, and not in the table's order.

Column: GCC-59-295-s002.xlsx-15-Supplementary_Table_15_Conserved_IKZF1_target_genes_implicated_in_BCR-ABL1_pre-B_ALL
Caption: Frozen tumor biopsies from 10 patients with BPDCN (Table **S1**)  Appendix S2. Tables  Click here for additional data file
Genes (86): ACTN1, ADAM19, AGAP3, AIG1, AJUBA, AMOT, APP, ASAP2, BCAR3, BCL6B, BMAL2, CCND1, CDC42BPB, CDH5, CLDN12, CNN3, CTNNBIP1, CTNND1, DMD, DOCK7, EFNA1, EMP1, ERF, F13A1, FADS2, FBLN1, FHL1, FLT3, FRMD4B, FXYD6, GCA, GLI3, GNB4, GPRC5C, GRB10, GRK5, IFIH1, IFITM3, IGFBP4, IKZF4, ITPRIPL2, KANK1, KHK, KLHL3, LUZP1, MDFI, MYO1B, MYO5C, NDRG1, NIBAN1, NID2, NPR1, PACSIN3, PCDHGC3, PCGF2, PKN3, PM20D2, POFUT3, PRDM8, PRR5L, PRSS12, PXDC1, RAG1, RAMP1, RAPGEF4, RASAL2, RASD1, RGL1, ROBO4, S100A16, SCARF1, SERPINH1, SETBP1, SLC16A2, SLCO2B1, SPRY4, TANC1, TBKBP1, TCEAL8, TNFRSF8, TNNI2, TOX, TRIM6, TSKU, TYRO3, WDFY3

Column: GCC-59-295-s002.xlsx-15-Unnamed_1
Caption: Frozen tumor biopsies from 10 patients with BPDCN (Table **S1**)  Appendix S2. Tables  Click here for additional data file
Genes (46): ARHGAP25, ARID3B, ASL, BLK, C1GALT1, CCRL2, CSF2RB, EMID1, ESR1, EVL, GBP2, GBP3, GPR174, GPR18, GPR65, HIP1R, HMCES, IPCEF1, LIG4, LTA, LTB, MCTP2, MXD4, NIBAN3, NMRK1, NT5E, NTNG2, ORAI2, P2RY10, PCDH9, PIM1, PWWP2B, PYHIN1, RAB37, SELL, SERPINI1, SLC14A1, SLC25A53, SLC2A6, SLC4A8, SOCS1, TNIK, TRAF1, TSPAN13, UNC5CL, ZFPM1
